Paper: PMC5111006
Gene lists read by software from the paper's tables and supplementary files (Rummagene). Names were converted to human gene symbols, whatever the organism studied; row order is not kept.

Column: KukitaMCS001032.nxml--RefSeq_CCDS_predicted_mutation_at_nucleotide_and_protein_level
Caption: Single missense mutations were identified in CHEK2 (Fig. 4A), FCGRT, INPP5J, MYO18B, and SFI1 (**Table 4**)  A list of novel homozygous variants in runs of homozygosity common to both siblingsFCGRTMYO18BCHEK2INPP5JSFI1
Genes (5): CHEK2, FCGRT, INPP5J, MYO18B, SFI1
